Gene lists read by software from the paper's tables and supplementary files (Rummagene). Names were converted to human gene symbols, whatever the organism studied; row order is not kept.

Genes (34): DXO FANCG SERPINI2 ZNF827 COLEC11 UVSSA IGSF5 FOXD4L6 MBIP AIMP1 TCHP F2R PIGBOS1 SKA3 XRCC2 TMUB1 CC2D2B SLX1B SLC25A17 BTBD19 ZFP69 LRIG2 CCDC157 LSM5 CD40 C14orf132 INPP5B TCIM KIF26A MPO PNPLA7 UQCC6 HYPK ZNF559-ZNF177
Column: ALZ-20-5996-s001.docx-1-symbol

Paper: PMC11497672
